Source: Rummagene, which extracts columns of genes from supplementary tables. Genes are given as human symbols even where the study used another organism, and not in the table's order.

Genes (27): MAP2K1, GAK, PLK4, FASTKD5, EIF2AK4, AURKB, ULK3, TP53RK, STK16, EIF2AK3, AURKA, PKMYT1, TLK2, EIF2AK1, MAP2K4, PIK3R4, POMK, MAP2K3, MAP2K5, WEE1, NEK1, MAP2K6, BUB1, MAP2K2, BMP2K, TBK1, ERN1
Column: mct-24-0684_supplementary_figure_s6_suppsf6.pdf-0-AAK1

Genes (35): MAP3K5, MAP3K2, MAP3K1, EIF2AK3, WEE1, ERN1, ULK3, STK16, PIK3R4, TBK1, MAP4K4, EIF2AK1, MAP2K1, PLK4, MAP2K3, MAP2K4, TP53RK, AURKA, TLK2, POMK, MAP4K5, NEK1, BUB1, MAP2K5, GAK, MAP3K4, FASTKD5, PKMYT1, EIF2AK4, MAP2K2, MAP4K3, BMP2K, MAP3K3, MAP2K6, AURKB
Column: mct-24-0684_supplementary_figure_s7_suppsf7.pdf-0-AAK1

Genes (9): AURKC, AURKB, PLK4, MELK, UBC, IPO8, AURKA, CDK1, GAPDH
Column: mct-24-0684_supplementary_table_s1_suppst1.pdf-0-PLK1

Genes (6): PLK1, AURKA, CDK1, PLK4, AURKB, MELK
Column: mct-24-0684_supplementary_table_s3_suppst3.pdf-0-Unnamed_0

Genes (36): CENPB, MYCN, GLRX, PRR11, H2BC11, PHGDH, CCNB2, H2BC26, UBE2S, FBLN1, ID4, H1-2, HMGN2, LIG1, NCAPH2, ACTB, IRS2, CDCA3, WDR90, H4C3, H1-3, H4C8, PKM, PTTG1, H1-10, ARHGAP19, H2AC20, H2BC5, LRRC59, TBX3, H1-4, H2AC21, ENDOG, C12orf75, TMSB15A, FJX1
Column: mct-24-0684_supplementary_table_s4_suppst4.pdf-0-Unnamed_0

Genes (13): BUB1, AURKB, CDK2, AURKA, PLK4, NEK2, PBK, BUB1B, PLK1, MELK, CDK1, PKMYT1, PLK3
Column: mct-24-0684_supplementary_table_s5_suppst5.pdf-0-Gene

Genes (1090): FN3KRP, RPS7, ARHGEF7, MTX2, HSPD1, KLHL7, C2CD5, PSMB6, GAPDH, SERPINB3, HSD17B12, RPS6KB1, PSMA4, GNAS, CAMK1D, C3, RALY, SIK3, POF1B, TGFBR1, BNIP3L, SART3, EMD, DLAT, HEXIM1, MTX3, XPO7, MRPS22, ARFGEF2, DCK, SPATA6L, EIF2AK1, ERLIN2, EPRS1, CKAP4, VAT1, RANBP6, PSMC2, SRP68, MAP3K3, PSMB3, SRRT, RPS8, RPL28, RNF169, PRKAG1, PDAP1, PRKAB1, PHB1, ALYREF, PRKACB, PRKCSH, YBX1, PTBP1, DDX17, ATP5F1C, UBA1, RPS9, NTRK2, DSP, CALML3, MLST8, MAOA, MAPDA, SRSF2, PAICS, PTK2B, TGM3, RPL36, MAP3K12, EPHB1, DCTN2, PTK2, NUP62, AUP1, ULK3, DBN1, MDN1, KRT6C, COG1, STK10, HPCAL1, GRB2, SPTBN1, TNPO1, SF3B4, DDR2, TMEM43, KHDRBS1, RPS2, NUAK1, YWHAH, PUM1, SEC61A1, NDRG1, PDE4DIP, NUDT5, PCBP2, TLK1, LPIN1, SIGMAR1, PUF60, TMEM94, OPA1, PSMC4, SHROOM3, TRIM59, FARSA, GOLGA2, RPL8, TMPO, TMED2, NEK7, PPM1A, IPO5, BMPR1A, AHCY, MDH2, TLK2, MAPK1, CAMKK2, CDSN, CACNA2D1, ARAF, TAGLN2, ANXA4, MRPL24, TPT1, RET, ELAVL1, ATP2A2, CDK5, RPL4, CHEK1, SRSF7, CLK4, FBL, XPOT, LRPPRC, PHGDH, PDE8A, LARP1, MARK3, H1-5, PRKG1, ALDH1A3, PYCR2, ECM1, DARS1, SRSF6, ANP32A, TPRKB, GIGYF2, CDK3, LGALS3, PLK4, RCN1, PDE10A, KRT82, DMPK, SBK1, ACTB, COPB1, COBLL1, ALDOA, IPMK, HNRNPL, EIF2AK4, CAMK2D, PASK, CRMP1, STK16, ZNF326, TBKBP1, TBK1, PKMYT1, MLLT1, UCHL1, CHGA, RPL13, CUTA, GM2A, PDGFRB, LAMTOR3, A2ML1, TUFM, LTF, ARHGDIA, ACVR1B, REPS1, ISOC2, SDR9C7, GSK3A, PRDX1, HNRNPA2B1, HDAC2, CDK5R1, NQO2, IARS1, RUVBL2, TTI1, AP2A2, TTC5, HNRNPH2, RUVBL1, MAPRE1, CDC42BPB, TFRC, PHKA1, NAP1L1, TUBB3, DYNC1LI2, RSU1, PRKAR2B, FN3K, IKBKB, DDX1, COX5A, KSR1, TBCD, VDAC2, PNP, SRRM2, ACTN1, GOT2, SLC3A2, MTOR, CHMP4B, ANK3, MRPL58, BECN1, ABL2, SMC4, CCNT1, FAM222A, AKAP8, HSP90B1, SMN1, MAST3, CHTOP, AFF4, DLST, ME1, SAFB, TET1, PRX, TOMM40, STK3, IDE, EPPK1, SLC25A6, CRABP2, FER, ALDH2, MAP3K10, TRAF2, GDI1, MAPK7, CAPG, STRN4, PYCR1, AHNAK, BRSK1, EIF3J, PIP4K2C, INA, DDX5, NCAM1, PDE4B, RRM2, EFCAB13, GOLGA4, RUNDC3A, NUBP2, SEC16A, GON7, TMTC2, GLUL, SUN1, KRT17, CCT8, NTRK3, SSB, MYH2, TNPO3, BRAF, TAOK2, HMGB2, PNN, CALR, DYNC1LI1, SOD1, PEBP1, RALA, KRT2, PRKAG2, KPNA2, DYNLL2, AIMP1, HRNR, KTN1, ADK, AURKA, DCTPP1, PALM, KRT19, GAK, CCNC, ATG13, CDK6, NEK2, S100A11, EEF1B2, NTRK1, RPS3, TUBB2B, PABPC4, PGM2, ACTN4, CCNE1, STK17B, RPS21, GANAB, BAG4, CTSD, GSKIP, NUP205, TPI1, EIF3B, ARG1, MYLK3, PLEC, IRAK4, CHCHD6, KPNB1, POMK, CNN3, PRKX, TTN, RPL27, RPS6KA6, BUB3, HSPA4, SAV1, XPO1, DGKK, MT-CO2, MCM6, CLINT1, PPP6R2, DGUOK, S100A8, S100A7A, NUP85, GNAO1, RPS6KA5, COG2, MRPL17, TCOF1, ALDH7A1, CSNK1G2, TUBB2A, SMARCC2, AZGP1, BCKDK, TAB1, NRAP, PRKD1, RPLP2, SLC25A10, NR1H2, ERN1, CLTC, SYNE2, KHK, NES, GAP43, KARS1, PSMD13, XRCC5, MAP4K4, VDAC1, CIRBP, MAP4, GSDMA, PRKDC, MTCL3, ENAH, SERPINB13, EIF3D, COG4, HNRNPUL1, EXOC7, IDH2, CDK16, ACSL6, RACK1, BMP2K, PPP6R1, NAMPT, ATP6V1B2, TNK2, DYRK1B, MED15, YWHAQ, RPL7, EIF3A, PRKAR2A, DCTN4, VARS1, HEATR4, SRC, HNRNPAB, ITGB8, ENO2, DDR1, COQ8B, CIP2A, HSD17B10, CSE1L, PSMB5, RPS6KA3, CAB39, NCAPH, HYKK, EIF3I, HAL, CCDC68, HEATR5B, TREX2, COX5B, ERCC2, UVRAG, PPL, EGFR, CHKA, SERPINB7, STK35, TM7SF2, PAK4, PTGES3, RTL1, EIF2S1, GSTP1, CDC42BPA, ACADVL, HSD17B4, CTTN, EXOC6, DIAPH1, INTS14, EEF1G, TGM1, AKT2, PPP6C, SRPK2, TNIK, MCM7, PAK5, CHGB, MRPL4, MARCKS, MAPK15, PDIA6, EEF2, TUBB4A, IPO7, FYN, CAP1, VCP, NUDT1, DUT, FLOT2, TXN, MAP3K11, MARK4, BMPR1B, COG5, MAPK11, NONO, MAPK14, TELO2, FABP5, LAMTOR4, RALGAPA1, SNAP25, FLNB, FSCN1, ULK1, ACLY, CRKL, PRDX2, ATP5F1B, CAPN1, STK38L, KDELR2, TANK, ABL1, NIPSNAP1, TYMP, RNH1, CAPRIN1, ROCK1, TBL1XR1, PI4K2B, ZBTB5, ANK2, PIP5K1A, STK32C, TYK2, DSC3, FTO, NUP155, SAP18, COL1A2, AGPS, SSBP1, PIK3C3, CDH13, RPL27A, CABLES2, COG3, CCNQ, STK33, SIK2, PIP4K2B, DNAJA1, ADPRM, MATR3, NUDT14, PIK3R4, SFPQ, EXOC5, LRRC59, CCNA2, IKBKG, DYNC1I2, VGF, XPO4, PKP1, PRKCQ, XPO5, MAP3K1, HSPA9, MED22, PLA2G4D, MCM3, GSN, DPH5, CDK4, NRBF2, FPGS, BCAP31, ENDOU, CSNK1G3, MYO18B, ENO1, PRKACA, ZWILCH, MSN, XRCC6, LRRC7, EIF3F, CSTA, IMMT, TRIP11, BMX, FECH, TESK1, CTNNA1, HRG, TK2, MYH14, RBP1, SORD, CACNA2D2, RAD23B, TUBGCP2, FGFR1, STK25, USP11, WDR44, TH, KLK9, EWSR1, SULT2B1, CCT3, AKT1, UBXN1, MAP2K1, AAK1, AKT3, SRPK1, SMARCE1, EIF2AK2, RANBP1, EEF1D, HACL2, KRT10, MAP4K1, IPO4, LIMS1, EIF6, CDKL4, DCD, PIP4K2A, GRK6, MYH9, PPAT, HSP90AB1, NUCLEOLIN, YME1L1, RIOK2, TKT, PKD2, SLC25A3, TARDBP, KRT9, PSMA7, NEK3, DIABLO, EDC4, PRKD3, RIOX1, TRIM29, GPI, PIP5KL1, CHCHD3, NUDT12, EML2, CA2, KLK10, NME4, KRT1, YWHAZ, AURKB, ATP6V0D1, MAP3K2, PM20D2, EXOC6B, PARP1, CAMK2B, EPHA4, PRKAA2, ALDH1B1, TXLNA, TRIM28, DYRK2, RPL17, EML4, CAMK4, ALK, TIMM44, CDKL5, ACOX3, LGALS7, RPS6KA2, ARL6IP4, TUBGCP3, MAP2K6, EFNA5, PLK1, TUBGCP4, SRP14, HNRNPA0, NCCRP1, PPIA, COX4I1, RCC2, MRPL37, ASPRV1, PPIB, NEK1, BRD3, MRPL9, LAMTOR1, BSG, CAT, IVL, PHKG2, PALM2AKAP2, TTK, CLTB, ZNF385D, MAPK9, CDK9, RPL35, PDXK, PRDX6, NPEPPS, BRSK2, MED17, MAP2K2, RAB5A, CCT5, PKN3, PPP6R3, CCNT2, NASP, YIPF5, JAK1, COG6, GPRIN1, GDI2, MINK1, PDIA4, MAP4K5, SERPINB5, TNPO2, CHEK2, CSF1R, CCNK, CNP, LAMTOR5, GCN1, GPC2, CALML5, IQGAP1, LGALS3BP, RPS13, RPL5, CANX, HDGFL2, CCNI, ALDH9A1, P4HB, ACTL6A, OLA1, ARHGAP36, SNAP91, TIMM50, CSK, H1-0, EZR, CHKB, CSNK1A1, TP53RK, PGK1, MAST1, STRADA, STXBP2, RTN1, SPRYD3, RPS6KA4, ECH1, U2AF2, SMC2, PKN1, SBSN, RPS24, LARP7, ELOC, RPS6KA1, KRT78, CD44, MED1, CYB5R3, CCNB1, SUB1, INCENP, PRKAB2, PLD3, KIT, HSPE1, PRNP, HIPK2, MAP3K9, LDHB, HAUS8, HSPB1, DPYSL2, FASN, CLK2, GOLIM4, IPO11, FLG, NAP1L4, PPM1G, ICA1L, GTF3C5, ZPBP2, ADCK1, CDC37, RPLP1, DSC1, STK38, CLK1, COG8, MSH4, SLC16A1, PDIA3, RTN4, MDH1, ALOX12B, FXR1, SMS, MARK1, RPL6, RPL10, WEE1, TRAK2, S100A9, ILF3, VAC14, KIF21A, HSPA5, BCLAF1, DCX, TPR, FGR, S100A16, SRSF1, MAP3K5, CAMK2G, APBA3, ADD1, HSP90AA1, CCDC148, CDK1, GSK3B, PSMD2, ALMS1, MELK, ACVRL1, KRT14, THRAP3, LDHA, SFN, MNAT1, AGK, RPL18A, DYRK1A, STK26, MRPL39, FIBP, STMN2, CSNK2A3, CDK2, IRAK3, ARHGEF28, KRT6B, INSR, CDK19, CSNK2A2, PPP4R2, MON2, CDK12, ACOT11, FKBP8, RPS3A, CEP170, TALDO1, PRKRA, COG7, LSM14A, CAND1, SIK1, SPTB, PRKAA1, PRKACG, MAGED2, GLCCI1, CCT6A, MAP3K4, PPP4R3A, HIC2, EPM2AIP1, FUBP1, SAMM50, STOML2, PTMA, PGRMC2, PCBP1, FTH1, PDCD6, IRAK1, FBF1, KCTD12, HNRNPM, BTF3, HNRNPC, GCDH, HDGF, RPL35A, ALDH1A1, HS2ST1, ILK, SF3B2, CAD, USP9X, RPL22, DRC11, S100A7, DDB1, BUB1, S100A14, CSNK2A1, PRPH, LMNB2, FLNA, CSNK1G1, CDIPT, NEK9, NAGK, AP1B1, HINT1, CCT2, HYAL2, EPHB3, PKP3, ATG14, DDX20, LYN, RPL24, IGF1R, VIM, SERPINB4, IPO9, MAP2K4, CAMKK1, SON, PEX6, BASP1, STK11, ATP6V1G1, TBCB, FAF2, KRT80, SHROOM4, STK4, SRSF9, APRT, PSMA6, GAPVD1, PRKD2, TCP1, LIMK2, CDKL2, HACD3, CSNK1D, TSPYL5, NUP93, ARHGAP29, HNRNPF, ATM, MAPK3, CASP14, RPL29, G3BP1, HNRNPU, NACAD, CDK13, EIF3G, RASSF2, CKB, HNRNPH1, PHKA2, KHSRP, AP3B2, RPS15, MAP2K3, EPHA6, TTC14, CDK10, MAP2, DYNC1H1, PKM, EVPL, MAP4K3, PDE2A, IL36G, ACAD10, INTS4, CLU, RCN2, CABLES1, AGL, MAP3K20, RPN1, RIPK2, YES1, PAAF1, MAPK10, ROCK2, MAP2K5, SPRR1B, PDE6D, RUFY3, HSPH1, CFL1, LMNA, DSG1, KPRP, LMNB1, RFTN1, FUS, CROCC, PGAM5, MCM5, KRT13, ANXA1, PRPF19, CAPNS1, CDK7, STK24, ZNF518B, CCAR2, MED4, HUWE1, ATAD3A, LIMK1, TUBAL3, PSMD1, CCNH, AZI2, KLK6, PHOX2A, PLG, PHKB, GPX7, PPP1R10, NUP133, SARM1, ACP7, MOB2, ESYT1, XDH, GGCT, ATP5F1A, YWHAB, MAP1B, MARK2, TIA1, ERH, NUMA1, LATS1, JUP, CDK8, USP5, MTAP, PIKFYVE, PSMC3, TAF15, NACA, OSGEP, AURKC, CAPZA1, CHD6, ATP6V1A, EPHB2, BAIAP2, DNAH1, CNTN1, PKN2, HMOX1, TEX264, TMEM40, PRKCA, SRP9, PARVA, REEP5, FAM167A, RARS1, THY1, SERPINB12, UBE2O, RPL18, KLC1, DBH, CDK17, NDUFA10, NEGR1, CLIC1, FLOT1, CNOT1, LYPLA1, CFAP410, LCN2, RBM14, TXNL1, FLAD1, PAIP2, FES, ACTR3, ACAD8, SPTAN1, PIP5K1C, PFN1, SLK, AK2
Column: mct-24-0684_supplementary_data_1_suppsd1.xlsx-ST3_COGN453x-Gene_names

Genes (1499): HEATR1, EXOC6B, ZGRF1, DSTYK, TRIR, CCNI, DLD, BCKDK, MTX2, UQCRC2, EXOC2, YWHAQ, HSD17B10, EIF2AK3, EIF2AK4, MCCC2, SLC25A6, HNRNPUL1, CAMK2B, CDK16, RPN2, TBL2, PRPF40A, MAD2L1, YLPM1, COPG1, CHUK, PHB2, NUCLEOLIN, IGF2BP1, ZMYM3, CNOT3, LARS1, IPO11, AKT2, IPO5, STK25, PFN1, MED23, NUP93, DMPK, IPO8, HECTD3, PSMC4, PRKCB, PTDSS1, PYCR2, RPS6KA3, FAM3C, MAVS, WDR44, ALDH3A2, STOX2, TRIP13, MED19, HACD3, SERPINB12, CHCHD6, MRPL37, SEC61A2, CAB39, PHTF1, PRKAR2B, STRN4, AGL, KRT1, MSH6, GCN1, DDX5, FASN, LURAP1, PKN3, BCLAF1, H4C1, RAN, IRAK3, SRPK2, PRPF8, DCTN2, TIMM44, ADAR, ERLIN2, SERPINE2, DARS1, PDE8A, HNRNPUL2, ADRM1, BMP2K, RPL31, EIF3G, STAU2, MAP3K11, MAP3K4, APC, FAM120A, CPOX, LRRFIP1, C2CD5, ACP1, ANP32A, PKN2, USP10, ATAD1, GSKIP, RHOT1, ATP5F1D, LETM1, PFAS, MLLT1, DDR2, EXOC4, EMD, KARS1, RAB2A, TIA1, ACADVL, ARL1, TEX264, TUBB4A, TUBB2B, MED1, PPA1, CDKL5, RBM14, NUDT12, MAP2, AKAIN1, NAGK, JUP, SCD5, OXSR1, KSR1, CSK, CLK4, MYBBP1A, HNRNPF, MON2, STRN3, NCAPG, SGPL1, RPS3, ATM, HRNR, IARS1, CLK1, SSBP1, NUP188, RTL1, ARID1A, SEC61B, MYH16, HMGB2, LDHB, CDIPT, SPRED2, CTNND1, U2AF1, HSP90AA1, HSPA5, ACVR2A, PDIA3, MDH2, LIMK2, LGALS3BP, KHSRP, ALG3, YWHAG, DPYSL2, MAPK1, BUB1, PRDX1, IPO13, KTN1, COG7, MYH10, MCM5, TAB1, AKAP1, SCD, PRKD3, PSMB2, TUBGCP5, RIPK2, ADPRM, MYH9, CCNB1, MDN1, MSH2, DDB1, TUBGCP3, PHKB, HNRNPA2B1, RPL36, CNST, PSMD4, FER, PIP, RPL18A, SNRPF, NCAM1, PRKRA, PICK1, NUP205, RAB3GAP2, INPP5K, CDK2, PDE7A, PLPP6, HNRNPK, NASP, BRAT1, DST, HDHD5, SRRM2, NLRC5, TMX1, CCT7, AKAP8, MINK1, SPTLC1, PRPF31, CAPZB, PRKACB, DLL3, COPS2, AGPS, NOL10, BTF3, CCNJ, TFG, SV2A, CCNK, PPP2R2A, CHGB, USP15, EPHA7, NAP1L4, PRDX2, VAPA, SF3B1, CCNE1, DSP, TIMM21, HASPIN, CKB, EIF2B3, TM9SF3, NNT, DACT1, INSM2, ALDH2, LSM14A, SMC2, RPL24, IPO7, IKBKG, HNRNPA0, ATP5MF, GLUL, SRC, ANXA1, UNC45A, CAPZA1, INTS12, DDRGK1, AIMP2, CLTA, FAM222A, RNF121, PRKAG1, EIF4G1, NUAK2, RPL27, TUBGCP2, MARK1, CCT8, ETFA, HS2ST1, NEK7, TUFM, FKBP4, PRP4K, EXD2, GPX1, CAMK4, CAMK2G, GRSF1, MAPK10, RANGAP1, SH3GLB1, GPD2, TMEM164, RPL18, CAPRIN1, NKAPD1, CTTN, RPS24, PABPC4, MAP3K9, GAPVD1, RPRD2, FYN, TIMM50, TCOF1, ANP32B, RPL11, HADHA, PGAM5, MAPK6, FIP1L1, WDR82, EIF6, RPS15, STRADA, ERBB4, DCTPP1, PPP4R1, SMC1A, RAD50, SMARCE1, ACAD8, P4HB, PRKAA2, ZW10, MAP4, TRRAP, DYRK1B, NCCRP1, CSRP2, MRPS22, TAOK2, NEK3, AP2A2, DYNC1LI2, PDE4C, ADCK1, UBE2O, WDR77, KLC1, ALK, CPD, OCIAD2, TK2, NEK1, CABLES1, SRRM1, UFL1, GYG1, MOB4, BMPR1B, FBF1, ARHGEF18, DAPK3, HAUS3, XPOT, FLAD1, PEX6, RPS9, TLK2, ALYREF, LIMS1, GSTP1, PDE4B, CDK3, ACADSB, HSP90B1, AFF4, CHEK2, TIMP3, PFN2, PPM1G, MAPK11, AZI2, PI4KA, NEFL, CCT2, RALY, RPL4, CYC1, TGFBR1, RPL37A, CLU, HSPA9, TTI1, GLO1, SRR, SUPT16H, HEATR6, OPA1, WDR18, FLOT1, PYGB, ATG14, PRKCE, NUP62, TCF4, PIK3C3, SSR4, PPP1R10, DNAJA3, MYL6, ACO2, TRAP1, PHKA2, NBAS, MOB2, MAP2K1, KRT80, G3BP2, TXLNA, XRCC5, CALCOCO2, HIVEP1, CAPN1, CTPS2, STAG2, ZCCHC3, RPL35, SARM1, CCT4, MAP3K7, CERS2, INA, TFIP11, EPHA2, PPP4R2, VPS4A, ARK2N, PRMT1, PDCD6, KRT78, MAP4K3, PYCR1, RPS3A, ZNF326, EEF1A2, PDGFRB, LTN1, HNRNPDL, KPNA2, AURKB, DSC3, SFPQ, MTCH2, TGM1, CTSD, SRP14, SART3, BRIX1, XRCC6, H1-10, RANBP1, STK39, CHCHD3, RPS6KB1, GTF3C5, CFL1, PIK3R4, STK10, PRDX6, PHB1, GOLGA3, SLC25A20, PGK1, CCNB2, ST6GAL2, ATXN2, SLC37A4, PRKCSH, DHX9, AAAS, CDK1, PSMD3, INTS2, KPRP, COG8, SURF4, PKMYT1, DDOST, HSPA1L, GTF3C4, SIK2, VPS16, AP1M1, KDM1A, SNRPD3, PDE12, HNRNPH1, ABCB6, NUP98, ALDH9A1, TOMM40, RPL6, NPM1, SIGMAR1, TGM3, NEK2, SLC16A1, SMS, COG5, DYNC1H1, S100A14, LBR, MED14, PPP2R1A, PIP4K2C, PDIA6, AKAP8L, CSNK1G2, AHSA1, FBLN1, PRKCD, GANAB, TBCB, HSDL1, FAR1, RPLP2, SLC25A5, ANKRD44, REPS1, SMARCB1, DUT, SLC2A1, PPP1R3F, PSMB5, SEC16A, ACBD3, CDK4, UVRAG, TYK2, XPO1, INSR, NEFM, STK16, CCNC, BECN1, VAC14, PRRC2C, EXOC5, DBF4, CAMKK2, MCMBP, NUP133, LANCL2, DLST, TRAFD1, SAP18, SRPK1, LPO, BTAF1, PTK2B, GCDH, PLEKHA6, ZC3HAV1, MED6, COX4I1, OSBPL8, MAPK3, EIF3D, OBSL1, PITPNB, UBE4A, HNRNPD, NUAK1, MAP3K5, PRKDC, MACF1, POF1B, FKBP5, WASHC5, COG4, UCHL1, SF3B3, HINT1, AAK1, ATP5F1A, STRADB, RAB3B, USO1, TMED9, CDK5, CCAR2, EIF4A3, RMDN3, TSLIG3B, RIF1, MAP4K2, SBK1, CCNJL, RPL27A, CCNT1, DLG5, RBBP7, LURAP1L, PRKD2, PHKG2, HERC2, SUN1, SEMG1, KRT5, THRAP3, RUNDC3A, ATP6V0A1, PPIA, PIP5K1A, PASK, CSNK2A2, KRT9, DHCR24, CLPTM1L, RASSF2, FARSA, ATL1, STK24, CAND1, MRPL24, SPRYD3, PPP6C, PDK1, PRKCG, PRC1, PTBP1, CYB5B, U2SURP, SAMM50, CDK7, MYRIP, PGRMC2, RPS6KA6, MTAP, HSPH1, MAPDA, IKBKB, RNF169, ATP2C1, RPL8, BLMH, FN3K, CAT, USP34, MCM4, AFF3, STOML2, AHNAK, CCT3, ITPR2, TIAL1, PDIK1L, RPL10, KRT4, KIDINS220, MED17, ACVR1B, GNAI3, VDAC1, CBX5, ELAVL1, PFKP, NKAP, MAPK9, VMP1, MELK, TNIK, UNC119B, CUTA, USP9X, INSRR, RPL22, HSPB1, MASTL, CDC42BPB, TM7SF2, DYRK2, SLC25A1, EPHB3, MCM7, ERCC2, NCAPH, PPIP5K2, FLG2, LRRC59, SMARCC2, EML2, TECR, RPL9, NUP85, KRT2, VEZT, CEP170, HSD17B4, FHL1, ALG1, CHMP4B, CNDP2, LYPLA1, S100A16, YWHAZ, SOAT1, KHK, FNTA, GTF2F1, ARFGEF2, HSD17B12, ABCD3, DDX20, ITPRID2, KIF5B, ATP2A2, MTHFD1, HNRNPM, IPO4, TUBAL3, RIOK2, GTF2I, BUB3, PA2G4, MDK, VAPB, COG6, SRSF1, COG1, SIK3, KRT10, FRYL, OGDH, RPS2, RPS6KA5, EIF2AK2, SNRK, ANKRD52, RET, UPF1, MGST3, ULK4, CLK3, EEF2, NTRK1, RO60, DCTN1, PLD3, DDR1, SPTBN1, COQ8B, RUVBL1, UBAP2L, SDHA, EIF3A, PI4KB, CFAP410, NEK4, LYN, YME1L1, RP9, SLC25A11, IRF2BPL, AK1, SPTAN1, TNS3, RPS20, VDAC2, NACAD, HNRNPR, ADAM12, ILK, STK38L, PSMA2, PSMB7, SEMG2, UBAC2, EEF1B2, CSF1R, ROCK2, CLINT1, ELOC, ACIN1, SEC24B, MYLK, CSNK1D, VPS33A, EIF4ENIF1, FMR1, SLC18A3, YBX1, EIF3H, GPX7, PPIG, USP5, PSMC1, SMARCA4, GOLGA2, MRPS31, DCD, EXOC1, CLGN, CIAO1, VPS50, UBA2, WEE1, NRBP1, FIBP, TOM1, CMBL, G3BP1, PTCD3, FECH, TMX4, LDHA, STK11, IRAK4, ARG1, ELAVL2, DOP1B, ACLY, KRT6B, RRS1, SIK1, ILF3, POLR2H, RPSA, PTPN11, EIF3M, ATP6V1A, MAPK7, HK1, RBBP5, MNAT1, CCDC47, NONO, RELCH, ULK3, MLST8, U2AF2, FXR2, CDK17, TRAF2, CASK, ARX, ODC1, DDX6, NPRL2, ATR, DCX, XPO7, BMPR2, GEMIN4, CCNQ, HDGFL2, MAP2K3, CRISPLD1, DDX41, OSBPL3, TP53RK, AHCY, AKAP5, SLK, SKP2, TNRC6B, FGFR2, VGF, EXOC8, ATAD3A, MRPL13, HNRNPA3, CS, CYB5R3, HAUS7, MAGED1, TESK1, MAP3K20, EPM2AIP1, BTF3L4, TUBB3, KIF1A, ALDH1B1, PLK4, CKAP4, ECPAS, STK17A, CEP192, NDUFS2, MATR3, EFTUD2, CUL1, PARS2, CHKA, FUBP3, TANK, NOP56, CTPS1, EEF1D, HNRNPL, CSNK1G1, SRSF9, RTN3, ULK1, PLK1, WNK1, NUP37, IMMT, TNPO1, MAP4K5, MED13L, MRPL39, TCF25, PTK2, THADA, CHTOP, MCM2, PPP6R2, GSR, CCNH, CHMP1A, AMPD2, GAK, CCT6A, MRPL2, MTCL1, RIOX1, CNN3, MED12, COPB1, GMPS, SF1, NUP35, DCHS1, TELO2, RPS6KA2, NDUFS1, PPP4R3A, CAMK1D, SUN2, CAD, NPEPPS, CHKB, BCAT1, RPL29, COG2, PRXL2A, FSCN1, KHDRBS1, LRPPRC, S100A7, FADS2, PDHB, CRMP1, RNH1, MBOAT7, DYNC2H1, ZWILCH, GSK3B, SLC25A4, HYKK, SYMPK, RPS15A, STK38, PDE10A, MAP2K2, CPNE3, SPNS1, DAZAP1, MED24, PUM1, CDK9, TXN, RBBP4, AUP1, ABCF1, NUP160, GSK3A, ARFGEF1, TPI1, ANAPC5, DNAJB11, EXOC6, RTN4, CEPT1, BRD3, SRSF11, LONP1, SUCLA2, DNAAF5, ZC3HAV1L, GNAO1, MAP3K2, COX5A, PCNA, HIP1, CEP55, ARL6IP4, CAND2, EEF1G, PMPCA, USP47, RAB18, TOMM70, TPRKB, DYNC1LI1, MARCKS, PRKACG, PRPF6, NUP107, TMPO, SRRT, LZTS1, SUB1, RPS6, MTCL3, ARAF, MYH14, HADH, UQCRC1, PRRC2B, CDH23, YIPF5, NUDT5, HEXIM1, PAAF1, IRAK1, STRN, CDK18, RANBP2, TCF12, CALR, PBRM1, SAV1, PRH1, PRKAB2, AP2A1, DLAT, LATS1, CALML5, GRK6, ERN1, RPL5, MARCKSL1, FTO, S100A9, PRRC2A, SORT1, SMARCAD1, PSMC5, EIF3B, SCRIB, CDC7, SMPD4, PKP1, MRPS35, MAP2K4, SMC3, VIM, CCAR1, EEF1E1, NCAPH2, MARK3, JAK1, MAST1, GNL3, ALDOA, CAMKK1, RFC1, RNF213, OSGEP, RPL7, ACOX3, STT3B, FADS1, EPHA4, DSC1, EXOC7, PRPH, PDE6D, PTMA, VARS1, SLC3A2, MYH2, NUMA1, ADD1, CSNK2A3, BMPR1A, XPO6, IPMK, CDC16, SEC24C, POLR1C, GET4, TLK1, GPRASP2, SNX18, RPS6KA4, STK4, HTT, COX5B, RPL13A, LIMK1, FLOT2, ACAD11, DSG1, TARBP1, PHKA1, RPS14, SRP72, ECM1, FTSJ3, PAICS, HDAC2, AURKA, MAP3K3, ECI1, RCOR1, CNP, INTS7, CDK6, MMS19, LMAN1, GBF1, PELP1, TNPO3, DEK, PRKACA, GAP43, PPP1R12A, RBM17, HSPD1, GTF2H1, BRD4, ACO1, HAX1, EDC4, SBSN, INCENP, IGF1R, RUVBL2, TUBA4A, ALDH1A3, RPS17, XPO5, CPSF3, GGCT, SON, MED15, SYNE2, MARK4, DDX17, ACAA1, HADHB, ALDH1A1, DKC1, CANX, IPO9, TSG101, RANBP3, MRPS5, BAG4, LMNB1, SET, CSNK2A1, PHGDH, UBR4, PSMD2, GEMIN2, RPL14, PPP4R3B, SPTBN2, DCK, PSMA7, MAP3K10, SMC4, KRT85, ALOXE3, ACAD10, MAP4K1, URB1, TPR, MTOR, YWHAB, CLK2, ALDH18A1, P3H3, MTX3, PSMC3, RANBP6, EPHA5, CAV1, ABL2, FGFR1, CIP2A, ARL6IP6, STK32C, SF3B2, XPO4, SUPT5H, CDSN, SLMAP, TPX2, STK33, SCG2, C3, DDX24, CSNK1A1, SCRN1, RCN1, SF3A3, ACOX1, KNTC1, TBKBP1, SMN1, PSMD1, ATAD3B, FMNL2, MRPS25, KCMF1, DHRS7, QPCT, PRPF19, RPL34, NAT14, DDX1, MRPS27, NT5DC2, HACL2, CSE1L, PDIA4, HYOU1, FRY, CEP97, TNK2, OSBPL6, NAMPT, VAT1, VPS51, EBP, EIF3I, DNAJC13, CCT5, PDS5A, KPNB1, PCBP2, AGK, SYNCRIP, EIF3K, CSTA, GYS1, CALML3, SF3B4, CCNA2, CDK14, SLC25A10, SYNGR3, MAP1B, SRSF6, CALU, TTC14, NAP1L1, CDK5R1, ZC3H18, PKM, NUP155, MARK2, TCEAL4, PI4K2B, PAK4, TRIM28, PPP6R1, FN3KRP, TTK, PLG, MAP4K4, ATP5F1C, DYRK1A, TTC5, DCLK1, HCCS, FAM167A, EGFR, POLR2C, CSNK1E, CRKL, ACOT8, SLC25A3, HK2, MAP3K12, B3GAT3, PIKFYVE, TP53BP1, FABP5, HSD17B11, DCAF16, HNRNPH2, FAM20B, SHMT2, CDS2, BRAF, TBCD, SOD1, ACTL6A, PSMD5, NEK9, MED4, KPLCE, HDGF, FIG4, YWHAH, MCM3, PPP4C, APP, NLK, RUFY3, CSNK1G3, CDK12, PPAT, RCC2, ALDH7A1, FES, PDE2A, FANCA, CHGA, BAG6, AP2B1, CCNT2, GSDMA, ATP5F1B, TMEM94, RHOT2, MAP2K6, IDH2, YWHAE, DBN1, CDK19, ACVR2B, EXTL2, KIF5C, UBAP2, CLTC, HBA1, ALOX12B, PIP5K1C, AUTS2, APRT, RETREG3, MAT2A, DYM, CNOT10, EPRS1, MAOA, AIMP1, NIPSNAP1, HDAC3, COPA, MCM6, TRIP11, PRKAR1A, CNOT12, AIFM1, NUP153, KRT6A, NIF3L1, RPN1, ARF4, TERF2IP, RPLP1, POMK, MT-CO2, GTF3C3, EPHB2, GATD3, S100A8, GLCCI1, SACS, NDUFA10, MED13, PRSS3, MAP1S, SKIC8, CDC37, DHFR, FLNB, PRKAA1, PDHA1, MAP3K13, ANAPC7, PARVB, IMPDH2, AZGP1, RSU1, SIRT6, PNN, NSF, UBA1, SLC35B2, RABL3, EML4, MT-CO1, SLC25A12, USP24, ENO1, BRSK2, SNRPD1, RPS6KA1, SSB, STK36, AP3B1, TBK1, NRBF2, FKBP8, RPL23A, PMPCB, C1QBP, TMEM165, CCNE2, MED20, PI4K2A, CASP14, NUP214, TNPO2, EIF2AK1, DOP1A, RARS1, SPIRE1, CDK8, MBOAT2, C4orf36, PRKD1, WDR12, BIRC6, FXR1, GRAMD1A, HNRNPU, RCN2, GFOD2, COG3, PPP6R3, NCKAP1, CNOT1, CAMK2D, GPAT4, TRIM9, PRKAR2A, DHCR7, MAP2K5, KIF2A, CIT, PIK3C2A, STIP1, TRIM59, ABL1, RPS25, DCAF7, PRKAB1, INTS4, CYP1A1, FHIT, AKT1, ROCK1, PFDN2, SFXN1, MED27, MAP3K1, MAGED2, PABPC1, PDXK, PRDX4, DPH5, NME4, ISOC2, CHEK1, ADK, ACTN4, OTUB1, SEC23B, HNRNPH3, DDX21, LARP7, LAS1L, PTMS, RPS8, RPL13, DYNC1I2, LMNB2, ERLIN1, GALK1, MAPK14, SRP68, NUDT1, GIGYF2, PTPA, NUDT14, HSP90AB1, BCR, PKN1, SLC25A13, CDK13, GAPDH, TH, PRKAG2, CABLES2, NOP58, PRKCA, DNAJA1, PAK5
Column: mct-24-0684_supplementary_data_1_suppsd1.xlsx-ST4_COGN424x-Gene_names

Genes (1004): CAMK2G, PLG, CALML3, ANP32A, GSKIP, TK2, RPL23A, MGST3, PKN1, EXTL2, AK1, CHMP1A, RPS14, IMPDH2, ECHS1, VDAC1, CAPZA1, A2ML1, ACTL6A, PIGR, ANXA6, AZGP1, COX5A, COQ8A, ENAH, HSD17B10, SLC25A4, ZNF326, FABP5, MAP3K12, NUCLEOLIN, ACLY, PSMD14, CYC1, CFL1, BECN1, FASN, ME1, S100A7, SSBP1, MAP3K1, S100A9, NAGK, GSN, MAPK3, UBA1, PRKCE, CASP14, ERCC2, CTSG, CEP152, CSF1R, MGST2, PRH1, KRT15, STRADA, SERPINA12, NES, DCXR, STK32C, AKT3, HNRNPH3, PPP2R2A, MRPL41, SIK2, PKMYT1, TUBB, CDC42, EDC4, OSBPL3, ABL1, XPO7, EXOC3, KRT79, RPLP1, ERLIN2, G3BP2, YWHAZ, PFKM, EZR, HDGF, SACK1A, PARK7, ZCCHC3, MAP2K6, CDK9, TGM3, DPP7, CSNK2A2, PPM1G, KRT5, ACTR1A, S100A13, GOLGA2, ACAD10, SLC3A2, IPO8, ABCD3, COPS6, RPS6KA1, SRPK2, LYZ, SERPINB3, DDR2, EPRS1, DECR1, KRT2, PSMB5, IPO4, ARF4, PRKDC, DPYSL5, SERPINB7, MYH9, MAGED2, NAGLU, TUBAL3, RPS6KA5, TMED9, CRYAB, CKAP4, CCT4, COX6C, MTOR, HNRNPH1, TYK2, LMNB1, RPS6KA3, PSMB6, ALDH3A2, TYMP, TBK1, CHUK, DPYSL3, SLC7A5, S100A4, TPM4, KDR, S100A11, UQCR10, COPB2, G3BP1, RPS8, RBM4, CIRBP, ARHGDIA, LGALS3BP, ASAH1, MAP2K3, DCTN1, UQCRQ, RPL4, MAPK15, HCK, UGP2, MCM7, KHSRP, HPRT1, PIK3R4, TUBB8, HTT, TBKBP1, HRNR, PCBD1, PPP2R1A, HSP90AB1, RPN1, AARS1, NEU2, MCCC2, CKB, GPI, HNRNPU, PTK2B, PRKCSH, PHKG2, IDH2, RPN2, KRT78, DDX20, CSNK1E, CHEK2, CTTN, RALY, LATS1, P4HB, SRC, CAPN1, ERLIN1, GSDMB, MTX2, CDK4, ENO1, PIP4K2C, ALDH1B1, ALDH7A1, PDIA4, ECPAS, CEP250, SET, HSPA8, ARL10, CCDC7, VPS26A, TUBGCP2, DSC3, MAP3K3, CIP2A, NDUFA10, ELOB, SLC75A1, VDAC2, PDE10A, RPS6KA4, CCT7, EPHA3, RARS1, ARHGAP23, RPS5, GANAB, BID, GAPDH, VPS29, STK16, CSNK1G2, ADK, PTPA, PHKB, AK3, SIK3, COPG1, PHB1, CCAR2, CDSN, HEXIM1, GLRX, CSTA, KRT31, MAP2K4, SRSF5, EPHA7, EMD, MAP4K3, DDAH1, GOT2, MAPK11, LAS1L, LANCL1, EEF2, TUBGCP3, NCCRP1, GLIPR2, RTN3, SERPINB4, TGM1, APOA1, FUBP3, AHCY, FIG4, VDAC3, SAP18, SFXN3, NUMA1, TPP1, PTMA, RO60, RAD23B, MRPS21, DPH5, HACD3, COG8, FER, PDIA6, STK38L, RPL18, HNRNPDL, PPP4C, EIF3K, XPO5, CDK3, APEX1, EIF3G, SFXN1, PLEC, TH, CNN3, CTSD, TRRAP, TAF15, RPL22, ALOX12B, ARL1, PRDX1, IDE, PI4KA, CDK16, NUDT5, EEF1G, TEX264, MTAP, JPT1, TECR, PYCR1, DBF4B, GRB2, DHRS1, SDR9C7, RBM14, KLK10, SERPINB13, POF1B, EPHB3, RPS3, IPO9, NUDT21, COG7, KRT6B, SMARCE1, SUN2, PGAM5, ASPRV1, HP, NEK2, DAPK3, CFAP410, APOD, ECM1, STK3, MRPL23, DSG1, CCT5, GDPD3, DYRK1A, LGALSL, BRD3, DDB1, RPS17, PDE6D, PAK4, TRA2A, HNRNPLL, OPA1, SFN, PHGDH, H4C1, LOXHD1, SF1, BLMH, FUS, CCNH, USP9X, EML4, STK4, SCARB2, SPTAN1, MAP3K2, CCNC, MAP3K4, LRPPRC, RPL13, ENO2, ANXA1, RPL10A, RUVBL1, CAMK2B, RPL35, KRT14, RPS13, KRT4, TYRO3, ATAD3A, FIBP, SV2A, MYLK, CSK, SLC25A11, HSPD1, WDR1, FKBP4, TSN, ADAR, INA, ABL2, CHD1, SEMG1, STK11, IMPA2, MRPL28, DPYSL2, RPL29, ELAVL2, XPO4, YWHAQ, SRP68, RPS19, CSTB, PPA1, MATR3, YES1, CDKL5, GOT1, HM13, CCNT1, IPO11, AGK, SHROOM3, SUN1, SYNE2, SLK, HNRNPF, KRT71, CS, EIF4H, ECI1, CUTA, TNK2, MAP2K1, ERP29, IVL, ATAD3B, ACADVL, COPS8, SAMM50, MPO, HSD17B4, S100P, FECH, TXNL1, CCNQ, UBAP2L, SART3, PDHB, COX4I1, ARF6, PDHX, CDA, AHNAK, RPL15, SLC16A1, CTSA, GUCY1A2, ALDH2, EXOC7, VIM, RNASE7, XRCC5, ALK, RIPK2, LGALS7, PHKA1, GAPVD1, ACAA2, FGG, ADARB2, HNRNPUL1, MAP2K5, PSME2, CORO1C, ACVR1B, MPZ, MRPS22, MRPS26, CDK5, TMEM33, CCNA2, SLC25A24, PAICS, CDK6, FLOT1, TIMM44, GPD2, EIF3E, HACL2, SCGB2A1, CHCHD3, DNAH5, PSMC1, RPS6KA6, LCLAT1, SRSF7, VAC14, TBCA, JCHAIN, DAZAP1, PPIB, AKAP12, AURKB, NEFL, SLC25A3, CRNN, PRKACG, EIF2AK4, SYPL1, UQCRC2, CLK2, PFKP, PDXK, DCLK3, CCT3, PTK2, RIOK2, RBM6, PSMD1, ANP32B, CRABP1, JAKMIP2, NRM, CAMKK1, MTCH2, SARM1, RUNDC3A, EIF2S3, CARD10, TALDO1, BRSK2, CDK7, PGK1, HNRNPUL2, SRP14, AIP, ALDOC, SMS, SUB1, HSPB1, PSMA7, CAND1, SCGB1D2, SS18, RAC2, IQGAP2, HSP90B1, EIF3B, RPL7, MARCKS, SFPQ, TNIK, KRT16, PTMS, NIPSNAP1, EEF1A2, CLINT1, FUBP1, IPMK, KRT9, AZI2, SHMT2, TSPO, ATIC, KPRP, STMN2, TPI1, CTSB, DBN1, ALDH9A1, TP53RK, TTC5, SRPK1, STATH, MON2, TUBB2B, YWHAH, SCCPDH, SEC31A, MYL6, STK25, APRT, CAMKK2, MPV17, COG4, FLNB, RUVBL2, NCAM1, HNRNPA0, PIP4K2A, CACYBP, CTSV, RPL28, HNRNPM, CDK10, RBM3, CLU, DCTN2, MLF2, DSC1, DCD, GNAO1, LCN1, LIMS1, SCAMP3, PIKFYVE, MUCL1, AAK1, EEF1B2, CDK17, EIF3F, PRKAR1A, PRDX2, HDHD5, TMED10, DYRK2, LIMK1, PLD3, TUBB3, SRSF9, LGALS1, CHKB, PRDX5, RANBP1, C4orf36, XPC, SF3A1, CCT2, RPS12, GGH, IGF1R, HAL, COX5B, FYN, PYGM, DYNC1H1, FSCN1, ENDOD1, RPL35A, STOM, ZNF512, IPO5, PDIA3, COQ8B, KRT33B, KRT1, ANKRD26, GSDMA, GAP43, DLAT, PRKACA, HMGB2, SHANK2, VAT1, SERPINB12, PTBP1, FLAD1, CSE1L, SNRPD2, CCT8, SYNCRIP, NEK9, FKBP8, MAPK9, RPL30, CUL9, TAGLN2, VARS1, NRIP1, CLTA, PRKD2, CST4, HBA1, TOMM40, HINT1, PUF60, MRPL50, MAP2K2, USF3, CABLES1, RPL7A, PRKAB1, BAG4, SSR4, NME4, EXOC6, XRCC6, JUP, ULK3, C2CD5, ROCK2, CAPG, FMNL2, TPT1, UQCRC1, IARS1, IL36G, SERPINB8, ANXA5, GNAI2, MDH2, TFG, HNRNPR, COL6A3, CYB5R3, MRPL33, NME1, STK33, CSNK1D, FN3KRP, LDHA, CLTC, CDK1, DGUOK, SLC4A1AP, TXN, PRKAA1, SKP1, ACO2, CDS2, CHEK1, PRKD3, MAP3K11, TUBB2A, RPS16, INSR, CDC42BPB, SH3GLB1, SRP9, VPS51, ALDOA, ADAMTS4, SF3A3, DDR1, PPIA, ACADSB, TSLIG3A, GSK3B, PIP5K1C, PRKAR2B, UCHL1, AGL, GSTP1, TLK2, SRSF2, NUCKS1, TIAL1, SFSWAP, COXFA4, CSNK1G3, SURF4, APEH, PKM, BMPR1A, MDH1, TBCB, CDK18, S100A16, PRR4, MAPK10, ANP32E, ASS1, FXR1, SDHB, AKT2, RPS7, KHK, PDCD6, CCNB1, IMMT, TMPO, SNRPA, MAPDA, CCNT2, GRIPAP1, PHKA2, KRT76, PDCD6IP, CANX, CERS2, DARS1, SPTBN1, VGF, PSMD8, LACRT, RHOG, MAPK1, PRDX3, EIF2AK2, CALR, TUFM, CAPRIN1, NDUFS1, GAK, KIF5B, HSP90AA1, PEBP1, HSPA5, CRIP2, SLC25A6, WEE1, KPLCE, PFN1, HSPA9, RPL38, COG5, PRKCD, ATP5F1C, TM7SF2, IKBKB, CRABP2, MARK3, C3, GDI1, SOD1, PSMA6, PIP, TANK, PPP4R2, RPL23, PRSS3, NEK3, L1TD1, RTN4, DHCR7, TPRKB, TGFBR1, ARG1, CHKA, PRDX6, RTCB, FBF1, PRKRA, PRKAR2A, PPP6C, PRDX4, AP2B1, BUB1, NUP93, HADHA, SLC25A13, IPO7, CSNK2B, EIF3A, HNRNPL, MRPL24, NUP205, CHGA, NPC1, TKT, DHX9, RPL6, STK10, TSLIG3B, S100A14, GPKOW, TNPO3, DLST, LDHB, SEC16A, ACAD8, ALDH1A1, LMNB2, CSDE1, ATP2A2, RALA, DAPK2, SBSN, ISOC2, SS18L1, GNAS, EEF1D, RPS11, MARCKSL1, DYNC1LI1, PRKACB, PRKAG1, GLOD4, VCP, ALYREF, LTF, EXOC1, PSMA1, PLBD1, XPO1, VCL, NPEPPS, GGCT, KRT3, PNP, FLG2, SSB, GIGYF2, PSMC4, TRA2B, GSK3A, RASSF2, ACTN1, EPPK1, PDE2A, PSMC3, TOLLIP, MLST8, KPNB1, DLD, ATP1A1, NPM1, GDI2, STK38, RPS27L, EXOC5, MT-CO2, NONO, HADHB, DYNC1I2, ACTN4, STMN1, GCN1, MIF, ARPC4, PRPH, SYNGR3, DCTPP1, ATP5PO, FN3K, GM2A, CALML5, MAP4, NUDT14, PRKAB2, RSU1, DCK, TEK, SLC35B2, C1QBP, TARS1, MAPK14, SF3B2, RPL24, CLIC1, SOCS6, POMK, SF3B4, ILF3, CHGB, POLR2H, MRPS31, CSNK1G1, UQCRH, ZG16B, ADAM2, MARK1, CASP3, LAMP1, DCX, TUBA4A, CCT6A, ALOXE3, CAMK4, NAP1L1, EPHB2, SIGMAR1, ELANE, PSMA4, PEX11B, YWHAB, PPAT, SLC25A10, CDK2, MAP4K5, EIF3D, SH3BGRL, ATP6V1E1, JAK1, CAMK2D, GNAQ, EEF1E1, COG6, DSP, RET, DDX5, CHCHD6, XPOT, MAP4K4, CCNK, STOML2, RPL13A, S100A8, EIF3J, MDN1, EML2, PDHA1, CPA4, RCN2, NEK1, PRKCA, PKP1, AURKA, HNRNPK, TPM3, KHDRBS1, BMPR2, RPLP2, USP5, MAP1B, RTN1, RPSA, RTRAF, HSPE1, GBA1, PSMB2, CAT, PLK1, HNRNPD, STK24, MARK2, HNRNPH2, MNAT1, DDX1, MELK
Column: mct-24-0684_supplementary_data_1_suppsd1.xlsx-ST5_NB1-Gene_names

Paper: PMC12322148
